Paper: PMC6781552
Source: Rummagene, which extracts columns of genes from supplementary tables. Genes are given as human symbols even where the study used another organism, and not in the table's order.

Column: pharmaceutics-11-00435.nxml--Target_Gene
Caption: on EGCG in the disc [4,5]. qPCR was performed using a mixture of primers/probes (**Table 1**)  Target genes and primer Assay ID numbers used in this studyGAPDHIL-6IL-8COX-2MMP1MMP3MMP13
Genes (6): GAPDH, IL6, MMP1, MMP13, MMP3, PTGS2
